Paper: PMC9345846 (part 1 of 3)
Source: Rummagene, which extracts columns of genes from supplementary tables. Genes are given as human symbols even where the study used another organism, and not in the table's order.

Column: 125_2022_5718_MOESM2_ESM.xlsx-ESM_Table_3-ESM_Table_3_DEG_in_each_cell_type_in_all_human_islet_cell_types
Caption: from each donor batch were used to assess islet quality by profiling expression of **1**  (XLSX 399 kb)
Genes (2257): AKR1C1, GCG, HOPX, NIFK, MYO6, C1S, CUZD1, EDN3, LGMN, KRT23, KCNE4, SCPEP1, PTPRC, CCL21, ITGA11, FUCA1, CALM3, CD300C, FAM180A, CD99, SLC43A1, CARD19, FADS1, AGTRAP, TMEM37, MGST1, CLMN, CXCL6, ELK3, S100A16, TCIM, IGSF6, PLD3, RPL24, IFITM3, NREP, PDE4DIP, LTBP2, NINJ1, KDELR2, TNFAIP8, EIF4A2, RPS19BP1, TFPI, ADAMTS12, EIF3G, AKR1C3, CLDN2, DCAF13, CLPS, TP53I11, CASP1, ITGA6, PLSCR1, H1-2, BTF3, LYPLA1, NDUFS5, LMO1, RPS3A, RPL19, LIMA1, CLIP1, ZFP36, DDX18, SELENOS, SPTAN1, RAB11A, COPS8, IL11, SYNGR2, C19orf53, C2CD4B, MGP, REG1B, ATP6V1B2, SNRPA1, CD14, ANXA5, CBR1, ALKAL2, MS4A4A, DNAJC8, IL4I1, VGLL4, FGL1, PPP1R1A, MICAL2, RPL6, RHAG, GFPT2, RSU1, NDUFA1, PLP2, RALA, PILRA, TPP1, KRT19, MT-ND2, TIPE1, TMOD1, CTSS, OGFRL1, GALNT3, GNAS, CD63, TMEM45B, RBM3, COX6A1, CCN2, MYADM, SDC2, PRCP, CREB5, MID1IP1, TGFBR2, CELA2B, PPY, MRPL14, ENAH, SLC31A2, REL, ACTG1, ATP1B1, NPC2, PICALM, PEPD, CYP2E1, MORF4L2, STC1, ANXA3, LUM, ETS2, IFI16, TXNIP, MUCL1, NEFM, FABP5, RPS15A, GEM, RBP4, LGALS4, DSP, CAPG, FAM114A1, NICOL1, PSIP1, ENC1, EEF1B2, COL18A1, TGFB1, ZNF267, SERPINH1, PSMB5, KRT10, ARL4C, LAPTM4B, SYPL1, SYNE2, EIF6, RND1, STRAP, KLK1, MYDGF, SLC39A1, IL6ST, PCLO, CTNNA1, MRTO4, BLVRB, BID, EIF3B, SOAT1, PTPRK, FAM162A, PRRC2C, SNAP25, CLEC2B, DSTN, RPL35A, ATP5MK, FXYD2, FLNB, RAB20, PALLD, MCAM, MYO10, SULF1, APRT, ATP6V0D1, RPS15, EMP2, SLK, ILF2, RND3, GTF3A, XBP1, ENO1, C1orf21, PHLDA1, DKC1, MXRA7, MAST4, AP2M1, EIF3A, ARHGAP18, IL3RA, SRSF3, DUSP4, RARRES2, SRPK1, SLC25A31, TAX1BP3, SEC62, BICC1, GNPNAT1, TTC31, PLEKHA1, MLPH, DCTPP1, LXN, CAPZB, PLA2G1B, COL15A1, RHOD, ACLY, BTG2, INSR, DPYSL3, NID1, EIF3F, THSD7A, RRBP1, RASAL2, PLLP, TAPBP, HSPD1, PLA2G7, MXD1, PSMB11, LY6E, GOSR2, GULP1, SSR3, STING1, CORO1C, GC, MACROH2A1, GCLM, PPP1CA, PON3, TMEM97, SERBP1, SKIL, NTN4, EIF4G1, MYO1C, ATF3, MUC1, MGAT1, TUBA1C, LAMA4, AMY2A, CD93, DCBLD2, RPL27, SHROOM3, DDIT4, PTGR1, ARHGAP21, MT-ND1, DDAH2, C5AR1, IRX2, H3-3A, ASB9, CSNK1A1, MACF1, GPR183, SRPX2, CXCL11, MMP12, MYL12A, SBDS, GPNMB, RPS7, GABRB3, PDX1, THBD, ANO6, FXYD5, S100A13, DYNLL1, UBE2K, PSMC5, WWC1, PCSK2, TXNRD1, ALDH1A1, WNT5A, PPIB, BNIP3L, HLA-DRA, GSN, ARFGEF3, PYCARD, CD276, CDKN1A, MT1H, RGS22, HBEGF, VCL, RPS28, DHRS7, NR2F2, ALDH1A3, UACA, SSBP1, MMP1, ATP5MF, FLNA, TRIO, FXYD6, NUAK2, PPP1R15A, UTP11, PSMD8, SAP18, CTNNB1, COA4, TMEM98, TMED9, DCN, EVI2B, SGIP1, CCR7, ITM2B, SAMD5, ESAM, KLRD1, MYL9, MMP10, PLAT, NEUROD1, GRB2, GAL, ARLN, HSPA8, DLC1, SHMT2, IQGAP1, INHBA, HMGN3, METRN, LSM5, ATP5MC1, HK1, MKNK2, ZBTB38, PDPN, ACTR3, ASAH1, MYH9, AKR1B1, MALL, PTGDS, RCAN1, IFI30, GZMM, LARP6, PAIP2B, SERINC2, GPX8, BNIP3, GSTA2, HSPA9, CCL22, PDLIM5, GLMP, C3, CTRB1, EDNRA, MAP2K2, ARF6, SVIP, SLC11A1, SNU13, PDCD5, ENG, TMEM165, SMIM30, SLC38A2, ARPC3, LGR4, C6orf132, PABPC4, PTPN6, TMSB4X, YWHAZ, MSN, PSMB3, PRMT1, PDE3A, NFE2L2, EIF5B, DPT, NLRP1, GABARAPL1, RPS5, HSPA1B, AMY2B, JCAD, APOC1, PGF, RPL36, PTPRE, JPT1, SOCS2, PAPPA, ADAM9, COPE, ACTN4, RPSA, ZNF706, PCP4, ATP6V0B, RASGRP3, WDR83OS, SERPINA1, APLP2, CLDN1, DEFB1, ATP1B3, PSMA5, RCC2, LAMC2, MYG1, TAF1D, SERP1, CD300A, GOLIM4, SH2D4A, LYN, CCL26, TMEM233, OLR1, SYT13, RANBP1, NPTX2, TTR, DDX21, MT-ND4, MGST3, ARPC2, GK, LIF, PPM1G, CD48, CHGA, SRI, KRT80, RPS11, EZR, DMKN, NCF4, TMOD3, LRRFIP1, LOXL4, CD68, CAST, NKX6-1, IDH1, IFITM2, TCF4, BCL2A1, NLRP12, CDH13, CYC1, FAM177A1, MAFF, HLA-DPA1, MAL2, SPTSSA, VGF, MRPS7, ITGB1BP1, SOD1, MT-ND3, MSRB1, FOSL2, S100A4, ZBTB43, NUTF2, GSTO1, NUDC, AHCYL1, TBXAS1, LYAR, NAP1L1, MYO5B, PSMD7, HSPA1A, LACC1, VDAC2, RPL31, HNRNPDL, MYL6, CDK4, EMP3, SMAD3, MEDAG, ITGAX, CLDND1, GSTP1, SLC25A19, SRGAP1, MT1M, ANKRD10, PLVAP, ITPRID2, SCGN, CDC42, HLA-DQB1, TUBB2B, PSAP, IFI27, COX6B1, ADAMTS4, CDKN2B, LMNA, LMCD1, SLC16A7, STAT1, COL6A1, PDLIM7, SPG7, PRG4, SFPQ, CTRB2, CIAO2B, PLPP3, GPSM3, IGF2BP2, PSMD13, COLEC11, P4HB, ZFYVE16, CSRP2, NIPAL1, HMGCS1, C6orf141, TFRC, APP, IPO7, SPINK1, BRD4, GRAP, CREG1, COL5A1, HSBP1, RGS3, NPDC1, PTGES3, LSP1, CASR, H2BC21, GLUL, PTTG1IP, VAMP5, BST2, PODXL, BEX1, SYNCRIP, GRN, RGS2, LAMTOR5, KCNK16, TPM3, SRP14, ADAMTS1, UQCC2, MAFB, AHNAK, ARL4A, WDR43, TCIRG1, ITGB6, FMOD, COX17, CEBPB, IRAK1, CXCL2, PHGDH, PRRX1, CKAP4, EIF4E2, PARD3, CD40, CYP27A1, HNRNPA1, ABCF1, ATP6V1G1, CHCHD2, UBXN1, CD164, GPX3, FERMT3, ASPH, HYAL2, GSTA1, NOTCH2, PLIN3, SERTAD1, MAP2K3, NNMT, HMGA1, CYBB, CCT6A, BTG1, HNRNPA0, SAR1A, PELO, ROBO4, AMDHD2, MCFD2, LPAR6, MLXIPL, STX1A, TNFAIP2, FYB1, PIEZO1, CXXC5, ZEB1, IL1R1, COX20, FUS, SLC6A4, GPRC5A, YPEL2, PDGFRA, TRIM47, ADAMTS9, ISG20, POLR2E, FERMT2, CPB1, TMEM258, DNAJB11, HIGD1A, CTRC, NUCLEOLIN, ACTN1, LOXL2, NECAP2, IGFBP2, FCER1G, TSPAN14, EIF1AX, IGFBP6, FN1, LGALS1, SLC25A5, TYMP, MMP2, TARS1, SNRPD1, ICAM1, ERO1A, IDH2, PSAT1, ISL1, SLPI, MTDH, GREM1, SMTN, SNRK, LARS1, MUC13, TFPI2, NFKB1, RPS4X, RHOC, RNASET2, DDR2, RAB11FIP1, TJP1, ODF2L, MYO1B, ZYX, SRRM2, PRELID1, CCDC85B, MPC2, ATP5MC3, TMEM45A, TNS1, POLR2F, PHLDB2, MVP, GIPC1, GPX2, ZKSCAN1, MGAT4B, IL13RA2, CHGB, QDPR, TNFSF10, LSM6, SFRP2, GNB1, SPAG9, TP53I3, LAMB3, LCP2, VIM, PAPSS2, F10, HEBP2, HEY1, JARID2, ELOC, FGF21, CCL3L1, CALCRL, COL4A1, LAD1, GLRX3, CD36, SNRPB, RPS13, CA12, FTL, FAU, ERBIN, AIF1, LILRB4, ADK, A4GALT, MAP4, COTL1, SMIM31, BSG, SGK1, PFDN2, CA2, CSDE1, CELA2A, BAIAP2L1, PXK, EIF3L, MTPN, CREM, DUSP1, UBE2I, HDDC2, FILIP1L, KCNMA1, CCDC6, ROCK2, EIF3D, LGALS12, ATP1A1, TNFRSF12A, PSMC4, ID3, SDCBP2, PGAM1, DHRS2, CAV1, PFN1, CD44, CDCP1, BACE2, H2AZ1, SSB, C1R, S100A11, ACTB, HNRNPD, HCK, BCAP31, SERF2, RPL37A, AIFM2, TMEM176B, YWHAG, ID1, TMEM138, MT1E, YWHAE, DUSP23, EEF1A2, MRPL51, FAM107B, SNX9, RPS27L, CCT7, QKI, LURAP1L, CYP1B1, VASP, EIF5A, GLO1, STOML2, PAPPA2, DHX15, NAMPT, AKR1C2, CNBP, DPEP1, RBMX, MTHFD2, MDK, RPS10, ZFP36L2, ATP6V0E1, IGFBP4, MRPL47, ACTA2, COX8A, AGRN, PGM1, C1QTNF1, CLEC4A, RPL27A, RNF19A, C2CD4A, IER2, APOE, CDKN1C, CYRIB, UBC, EMP1, MMP14, BRI3, BZW1, EGR4, DDT, CYRIA, CHCHD3, CEP15, RPL10, SMS, MRC1, PPP4C, ANP32B, FAM43A, ABI3, HLA-C, CTNNAL1, MMP3, PTBP1, MFGE8, CARHSP1, RPL11, FSTL1, TIE1, PLIN2, ATP13A3, ERO1B, SLFN5, RPL7A, RSAD2, LYRM4, ATP2A3, RPL29, DIAPH1, CIB1, NUPR1, MAP3K8, REXO2, FXYD3, C1QC, PDGFB, NQO1, LGALS2, DBI, TSPAN4, TPM4, PDIA6, DNAJB1, TNFRSF4, FNDC4, TKTL1, AGPAT2, SCP2, SUMO2, SLC25A32, DIRAS3, CTSB, INS, MSRB3, TNIP1, RASSF8, SH2D3A, FAS, KLF6, SH3KBP1, RAMP2, FDFT1, KRT18, DNAJA1, RPL5, GAD2, CREB3L1, MRPS12, PAK2, PTP4A1, RPS20, MYO1G, RPLP1, TMEM14B, FNDC3B, SCD, FABP4, TFPT, BCAT1, RIPK2, TMSB10, CD74, ELMO1, BCHE, LGALS3, IFNGR1, GRPEL1, HNRNPAB, OSTF1, LAMTOR1, STMN1, CCL23, EGFL7, BEX3, CORO1B, AP2S1, IL6, FKBP1A, NHSL3, ACAT1, C11orf24, GGCT, PSMD2, FCN3, RPL23, SVIL, AKR1B10, SERPINI2, EREG, TGM2, RHOB, HLA-E, NRP2, TIMM8B, SLC7A2, TPT1, MEIS2, CST3, HSPB8, MORF4L1, FLRT2, RPS27, YY1, RPS19, TIMM10, PDLIM4, IFRD2, BLOC1S1, PDE4B, ABL2, IL2RA, ANGPTL2, ALB, MAP3K20, TGFA, GLRX, YES1, NPEPPS, RHOA, SDS, FGFBP1, IER3, PGK1, PROCR, PHLDA2, ADGRG6, CCL20, SLC25A51, FBLIM1, TTC32, PSMA4, HEPACAM2, RHOF, MSL3, TACSTD2, EEF1D, RPS23, CLDN4, OCIAD2, COMTD1, CDC42EP1, RALB, ELOB, DSG2, MYCT1, PDGFRB, ATP6V1A, HMGN1, HSP90B1, CSTB, SEC61B, HDGF, MECOM, UPP1, DDX52, QSOX1, SERPINE1, EPCAM, SLC25A37, YWHAB, DEF8, IL1B, RCAN2, STK17A, LRRFIP2, ADIRF, MAP1B, NFIB, ZFP36L1, SDF2L1, PSMC6, CD24, FAM167B, CELA3A, PBX1, PRDM1, CTSD, PPFIBP1, SQLE, LMO4, RHCG, SLC38A1, NACA2, PRSS23, SLC30A8, CLDN5, NACA, KRT81, TOMM22, APOH, PMEPA1, TPST2, ERCC1, KIF5B, MEF2C, ELF3, PRUNE2, PEG10, TBL1XR1, RGCC, RPL23A, CTSL, FHL2, UQCR10, DENND11, BIRC3, RPL12, C7, HNRNPA2B1, EIF3M, GDF15, SEC61G, HSPB1, RNF213, GAPDH, UBE2J1, UQCR11, JPT2, GOLT1B, TNFRSF21, CPM, ATP6V0E2, ACTR2, ZNF292, TSPAN12, MT1A, AHCY, SLC25A52, HDAC2, PLAU, SOX4, MAPKAPK3, CAMK1, ANXA7, C1QBP, HNRNPK, GJA1, MT-ATP8, MPRIP, CPE, CHSY1, RHOJ, CDH11, RPL8, TIMM13, PPP1R14B, RPS4Y1, ARHGDIA, OAF, CACNA1D, TMEM50A, TESC, SAMHD1, TNKS, PDLIM1, MAP1LC3A, MCL1, PSMB9, HMGB1, RAP1B, RPL15, RPLP0, WDR1, FSCN1, MET, VMO1, CTNND1, CRYAB, FNBP1L, GOLM1, FRZB, MPST, IQGAP2, EIF5, DSC2, COXFA4L3, TLE5, COL1A1, CALM1, JAK1, ANXA2, HNRNPF, ERG, ALDH3A2, ROBO2, CRB3, TDP2, CNN3, GRINA, SRSF7, LEPROT, DRAP1, PXDN, ACP5, MRPL52, FEZ2, PAX6, PI3, PSMB6, CXCL16, COMP, SRSF2, CLIC1, TM4SF1, RPS6, AFDN, RPS14, TUBA1B, PSMD11, RGS16, EPS8, SCG2, ICAM2, SLC43A2, GGT5, RNASEH2C, RPL34, RDX, SYCN, NPL, UGCG, MS4A7, NMB, PRSS3, ECE1, SKP1, FOXS1, SERPINA12, TTC1, ANPEP, FOSL1, CPNE3, ZFAND5, CXCL5, FSTL3, CD9, YWHAH, SPOCK1, IL10RA, CHMP1B, MT1G, TINAGL1, PCSK1N, CEP170, RGS21, IL33, FOS, GNG4, ABCA1, RHPN2, SPHK1, LPIN1, POMP, HLA-DMA, GNG11, EIF3E, PHB1, MAFA, NEDD9, MIDN, VCAN, F3, NDUFB9, ARRB2, FOXO3, UBXN11, NOTCH4, SSX2IP, TBCA, RPS2, EDN1, DOCK6, MT1X, TMBIM1, ITGA1, CHST9, PHB2, CBLB, REG1A, ELL2, PAWR, PLEKHJ1, COXFA4L2, HSPG2, KRT7, RTRAF, AMBP, TIMP2, SFRP4, SNRPB2, TRAM1, AXL, DHCR24, RNF24, SPRY1, NENF, OSM, ANGPT2, ETFB, CLN8, BPGM, CMTM6, CAMK2N1, LCP1, RPS24, NDUFB10, INSIG2, SFT2D1, MPP1, ABCC3, VCP, CARTPT, KRT17, ECSCR, ARID5A, VAMP8, GJD3, LDHB, TSPAN13, SCG3, RPS26, TAGLN, RPL13A, SSRP1, RB1CC1, KLF2, AP1S2, NR3C1, EDNRB, HCST, STK24, F2R, CCL5, NOP16, XRCC5, HIP1, HYOU1, MMP7, GMNN, RGS5, CHMP5, NCOA7, SYT1, MT-ND5, PPIA, MACC1, HEXB, RPS17, MMP9, MAP4K4, TPM2, VARS1, CD47, ATP6V1F, RAP1A, NAA10, CLEC14A, TNFAIP6, F11R, CALD1, BCAP29, SPATS2L, SRSF9, IVNS1ABP, NOSIP, PKIB, SLC7A7, CAPN1, CCDC50, IFT25, ILF3, KTN1, MT-CO2, HLA-A, GSTM3, GLA, PCSK1, RPL10A, HOMER2, ONECUT2, RPL13, RPS25, SNAI2, OAZ1, FCGRT, PPIC, ALOX5AP, UXT, TSPO, PAICS, EPHX1, ENOSF1, DYNLT1, RPS21, BMP5, HDAC1, ACVRL1, RAC2, SDSL, RUNX3, PRSS8, MAN1A1, SLC6A6, HNRNPR, PRSS1, SLC38A5, NOP56, RSRP1, DNAJC12, GSPT1, PKP3, TIMM17A, BCL10, IMPDH2, EFNA1, PRPF40A, RNASE11, IFNGR2, PDIA4, RAB5C, SERPINA11, PTGS2, WIPF1, TPPP3, FBXO2, CIROZ, CRISPLD2, GADD45G, GADD45A, PGD, RBM47, HES1, DHRS3, WNT4, ETHE1, PPT1, TMEM14C, C1QB, RAN, RSL24D1, EMC4, WASF2, SPINT2, THBS2, RPL37, SLC38A11, TPM1, PRDM12, GM2A, RAB9A, KLF5, RAB32, YIF1A, PNLIP, SMIM3, CTBP2, ADGRL4, FAP, SQSTM1, SST, TUBB1, SDCBP, AREG, EIF4A1, IGFBP7, UBE2D3, ADM, STOM, MYO1E, CLU, GMFG, PRDX6, RPL21, LMO7, TUBB6, IKBIP, PEA15, FAM241A, RILPL2, GALNT1, RHOBTB3, ETF1, CLDN10, ETS1, ACSL4, CYB561A3, OSMR, DYNLT3, PSENEN, SF3B6, RPL41, CAPZA1, OSTC, SNRPF, OSBPL8, SNRPG, CBX6, BRK1, EEF1A1, SORL1, FDPS, LY6H, MAPKAPK2, EGFR, NBEAL1, SLC40A1, RAB7A, RAB1A, ZBTB20, TYROBP, CTHRC1, CALR, HAP1, DDX51, SYT7, HLA-DRB5, RAC1, MOB1A, S1PR1, EPB41L2, EPHA2, PTMA, GTPBP4, BASP1, GATM, HHEX, CACNA2D3, SERPINB1, CREB3L2, CXCR4, NASP, PCBP1, INAVA, RCN2, HES4, IMP4, ZEB2, IGFBP3, RNH1, SDC4, CTSZ, CDV3, ITM2C, DUSP5, RAB13, RPL18A, TNFAIP3, RPL28, ID4, ITGA2, EGR1, RPL18, RUNX1, DAB2, LST1, CXADR, REG3A, LAMTOR2, CXCL3, COL5A3, EMC7, EMC10, SLC7A11, M6PR, TPD52, VDAC1, CSF2RA, APOD, SAMSN1, SLC44A1, PGLS, ENY2, SLC16A3, PSMA3, EBPL, NOP10, JUND, LGALS13, SOX9, YBX1, HLA-DMB, CETN2, SGMS2, PHLDB1, MYLK, GNAI2, SH3BP5, IRF1, VEGFA, GAP43, IL32, UNC5B, ATOX1, TIMM50, PSME1, COL8A1, KRT8, PECAM1, ETV1, TPST1, ADCYAP1, LAMC3, PDAP1, RPS9, MRPL3, RAD23A, TUFM, ODC1, SMDT1, ATP5F1D, PABPC1, RPL30, CCL4, IL24, ADRM1, RPL36AL, AKAP12, PDCL, INSIG1, NF2, SCGB2A1, PPP2R2B, CLTB, TMEM255B, DAZAP1, CXCL17, NFKBIZ, RPL14, CYB5A, ALCAM, NRIP1, HNRNPU, SSR2, ST14, TGFB1I1, PSMD3, NLRP11, COL4A2, SLC4A7, DLK1, SERPINF1, SPTSSB, GLIPR1, POLR2H, RGS1, ZNF593, FTH1, DOCK4, LRRC32, TXN2, LPP, ARL6IP5, CCN1, PSMA1, EMILIN1, RPL4, BDKRB2, NR4A1, TM4SF4, RHOG, AKAP1, BNIP2, SORD, SAT1, RENBP, JUNB, SNRPE, ADGRG1, EIF3K, OCLN, EIF4G2, RSL1D1, THBS1, LTBP1, RPL39, CALM2, LSM1, HNRNPC, RTF1, IDS, IGFBP5, GATA6, SCG5, EHD4, RPL32, KDR, PRDX5, CPVL, C12orf75, RHBDD2, PLXDC2, CNRIP1, LAMB1, HNRNPA3, TPI1, CCDC80, RFLNB, HINT1, TMX3, ANKRD36C, PDIA2, RPS18, RAB2A, MT2A, TKT, DNMT1, ACOT9, STEAP1, MT-ATP6, EIF1, NOL7, MARCKS, SPARCL1, FERMT1, DGKD, CAVIN3, NDUFA12, EPHB2, RPL9, REG3G, ERH, PLS3, KRTCAP3, PNO1, ATF5, RPN2, SPINT1, JAG1, ITGB8, RBM8A, EBNA1BP2, TIMP1, GLIS3, NHERF2, HCLS1, LEPR, GNG12, FGFR1, ID2, TAGLN2, PNRC1, CAV2, AQP3, TC2N, RAB34, PLPP2, RAMP1, SAMD11, PDK4, DNAJB6, SMARCA4, CAVIN1, IL7R, B4GALT5, G6PC2, CUTA, CTRL, SUMO3, CD200, RGS4, LRPAP1, HIF1A, CTSA, APEX1, CCT5, DIMT1, FLT1, PTPN12, RAB31, UQCRH, CCDC82, DLL4, PKIG, LITAF, EIF4EBP1, RPL22L1, NBL1, TACC1, HTRA3, SUB1, TOP1, CD151, OST4, TIMCC, EIF3I, BAX, RPS12, CCT3, EEF2, CELF1, LHFPL6, ABRACL, LAT, ITGB1, PLXNB2, KCTD12, RNF130, EPB41L3, KLF3, S100A2, NIBAN2, RPL17, CYP1A1, KYNU, CD55, ITPRIPL2, FARP1, AP3S1, VMP1, CEL, ESM1, RPL3, CDH1, MDH2, ARID5B, RBP1, ATP5F1B, PNP, SLC4A4, POLD2, IL4R, PTPN1, TNFRSF11B, MGLL, PLAC8, PSMB1, CCDC124, NAA80, ARPC5, KLF9, TFF3, SIGIRR, CXCL1, RPS3, DEGS1, NCEH1, NRP1, ARMC9, TGFBI, NME1, RESF1, CFD, PTP4A2, TMED3, SNX10, GALNT2, PLEKHO1, SLC39A11, RPS16, SP100, TCP1, CCDC102B, COXFA4, HSP90AA1, PASK, NFKBIA, SELENOM, PA2G4, DAD1, RBX1, LPXN, ARHGDIB, HNRNPH1, H1-10, TCEAL9, TGIF1, PRDM11, SHISAL2B, H1-0, SNAP23, HLA-B, RBM33, SNAI1, HNRNPH3, SLC25A23, STMN2, NQO2, ERP29, HADH, BBLN, EDIL3, MARCKSL1, SQOR, RPS27A, GYPC, AADAC, C11orf96, S100A10, SLC3A2, ARF1, LAMA3, SLC43A3, KNOP1, SET, SMAP2, PRDX1, HMOX1, LRP1, FAM120A, CCL2, MT1F, ATP5F1E, SEC14L1, GNAI3, ASAP1, CARD11, RPS8, LAPTM4A, LY96, MT-ND6, ABCC8, TXN, CFLAR, SPNS1, AURKAIP1, RACK1, DYNLRB1, POLE4, S100A8, MYOF, ABCE1, SLAMF7, PRSS2, POLR1D, TUBB4B, TRIP6, EHF, TNFSF13B, TANK, SOCS3, CLMP, MMP11, JUP, LAMC1, COL5A2, COL6A3, NOB1, ALDOB, RPL38, VSTM4, CELA3B, TMBIM6, ANXA10, EDF1, CSGALNACT2, IDO1, PFKFB3, EFHD2, GADD45GIP1, DBN1, KATNBL1, SRM, XRCC6, SMOX, S100A14, H2AJ, EIF3J, UCHL1, CHD2, CCND1, SIRPA, PLEK, MRPL27, TALDO1, BZW2, UGDH, TUBA1A, HNMT, ANKRD11, SYNPO, QPCT, EIF2S2, BMPR2, FFAR1, SYNE1, ATP2B1, CRADD, ADGRF5, NAA20, RPL26, PTMS, GNG5, GPRC5B, IFNAR1, KRT71, ARPC1B, MTUS1, MT-CO1, NDUFB2, TMEM273, CYCS, CPA2, EIF4B, LYZ, CCT8, B2M, MLXIP, YBX3, CSTA, SUPT16H, EGLN1, IL1RN, UCP2, DESI1, C1QA, EFNB1, PSME2, RASEF, TMEM14A, SWAP70, CDK6, COX5B, SPARC, CFL1, IPO5, BCCIP, DDX39A, RBMS1, EID1, ZNF331, MYC, SEC11C, RIF1, CORO1A, S100A6, CYBA, TPR, MRPL36, TES, GPATCH4, PLEC, LUZP1, RPL7, LCN2, TSPAN8, LAT2, H3-3B, CLDN7, G0S2, PARVB, ATF4, HNRNPM, CADM1, PRKG1, MSC, CDC37, SEC61A1, PTP4A3, SERPINB11, SERPINB2, FBN1, WWTR1, ARPC1A, SH3BGRL, AZGP1, NOP53, DDX5, NLRP13, HTRA1, UBA52, TMEM176A, TTC3, DEPP1, DDX3X, CCT2, ARPC5L, ITGA5, SPP1, CLTA, LAP3, PLAUR, FPR3, BAZ1A, CARD16, SUCNR1, PFKP, COL1A2, COQ10B, ARGLU1, HLA-DRB1, ARRDC3, CDC42BPB, MRPL12, LRRC59, EPAS1, PSMD4, PARP14, NAA50, UFM1, ANXA11, FKBP11, MANF, ADH5, WDR45, CFTR, ANXA1, COL3A1, ARF4, VCAM1, CNP, ISG15, TLN1, PPP1R18, PEMT, CRIP2, RAB10, C1QL1, SERPING1, AKAP13, UCHL3, CYTIP, NTAN1, TSC22D1, CTTN, EIF2S1, MYO1F, RBPMS, FLII, KPNB1, EPHB6, GP2, FGF2, POSTN, AUP1, PMP22, MT-ND4L, AEBP1, G3BP1, PSMC1, CCL4L2, SPON2, SH3BGRL3, PIM3, OPTN, CLIC4, RGS10, CCDC88A, ZNRD2, UBB, C6orf62, GRIA3, PPIF, RER1, CD83, ADPGK, TBX3, LBH, PSMA7, P2RY6, FBL, GPX4, PCOLCE, RPS29, HLA-DPB1, IAPP, PLXNA2, LIMCH1, LDLR, USP53, WDR11, PDZK1IP1, FAH, XRN2, CRYBA2, PRKDC, S100A9, CYSTM1, KANK2, PKN2, F2RL3, COPZ1, PLK2, PLCXD3, TGFB3, CCL3, TSLP, FAM3B, CXCL8, CNST, ERRFI1, IL33R, LHFPL2, TOMM40, TUBA4A, CAPN2, NPY, PCBP2, TMEM123, PKM, IMPA2, CTSH, ST3GAL1, TSPAN15, RPL22, SOD2, FCGR2A, CAPNS1, SERPINB9, CPA1, RAI14, CASP4, GPR4, KHDRBS1, NPM1, GGH, RPL36A, CMSS1, PSMB7, SPTBN1, SLC25A3, HLA-DQA1, SNF8, HECW2, BTG3, TM4SF18, CEACAM6, SELENOT, ARHGAP29, CD2AP, SRGN, CAP1, ADAMDEC1, MT-CYB, SMIM22, PAG1, HMGB2, COL6A2, CD59, KLHL41, EXT1, FRMD4A, DNAJC22, RNF181, PTPRF, ANKLE2, DUSP6, HSPA5, ORMDL2, PTPRB, SELENOP, MPZL1, RNASE1, SFN, NTMT1, TSPO2, JUN, DST, CRLF1, NCF2, LSR, WIPI1, PTPN13, CALU, RCN3, PYCR1, TUBB, PARD6B, TMEM204, RPLP2, C14orf132, H2AC6, NHP2, ERGIC1, GBP4, DEK, MT-CO3, ITGA3, MYL12B, THEMIS2, TRPV6, NKG7, CCT4, SMARCC1, TIMP3, RASD1, ADI1, BMERB1, ANXA4, MORN2, TRMT112, DCDC2, NR1H2, LIMS1, LAPTM5, CTSC, PAM, CRELD2, RPL35, LDHA, CD53, ANGPTL4, SERINC3, SLC25A6, PNLIPRP1, BGN, MLLT11, FKBP10, OAZ2, CBX3
